Paper: PMC12067038
Source: Rummagene, which extracts columns of genes from supplementary tables. Genes are given as human symbols even where the study used another organism, and not in the table's order.

Column: mco-22-06-02855.nxml-Table_I-Gene_name
Genes (8): CPSF4 CPSF7 CPSF1 GAPDH CPSF3 NUDT21 CPSF6 CPSF2
